Paper: PMC12643401
Gene lists read by software from the paper's tables and supplementary files (Rummagene). Names were converted to human gene symbols, whatever the organism studied; row order is not kept.

Column: reports-08-00189.nxml-Table_2-Antibody
Genes (6): AMACR, KIT, PAX8, KRT19, KRT7, MME
